Paper: PMC8461768 (part 1 of 3)
Gene lists read by software from the paper's tables and supplementary files (Rummagene). Names were converted to human gene symbols, whatever the organism studied; row order is not kept.

Column: oc1c00616_si_002.xlsx-enrichment_soluble_HEK293T-Unnamed_2
Caption: oc1c00616_si_002.xlsx
Genes (1151): AAMDC, AARS1, AARS2, AARSD1, AASDHPPT, ABCE1, ABCF1, ABHD10, ACAA1, ACAA2, ACACA, ACADM, ACADSB, ACAT1, ACAT2, ACIN1, ACLY, ACO2, ACOT1, ACOT2, ACOT7, ACOT9, ACP6, ACTA1, ACTB, ACTC1, ACTG1, ACTL6A, ACTN1, ACTN4, ACTR2, ACTR3, ACY1, ADAR, ADD1, ADD3, ADH5, ADI1, ADK, ADO, ADRM1, ADSL, ADSS2, AFDN, AHCY, AHSA1, AIFM1, AIMP1, AIMP2, AIP, AK2, AKAP1, AKAP12, AKR1B1, AKR7A2, ALDH18A1, ALDH1A1, ALDH1A2, ALDH1A3, ALDH1B1, ALDH1L2, ALDH2, ALDH3A2, ALDH5A1, ALDH6A1, ALDH7A1, ALDH9A1, ALDOA, ALDOC, AMOT, ANK3, ANP32A, ANP32B, ANP32E, ANXA2, ANXA6, AP1B1, AP2B1, APEH, APEX1, API5, APRT, ARCN1, ARF1, ARF3, ARFGAP1, ARHGDIA, ARIH1, ARPC1A, ARPC2, ARPC4, ASNS, ATIC, ATP1A1, ATP2A2, ATP5F1A, ATP5F1B, ATP5IF1, ATP5PB, ATP6V1A, BAX, BCAT1, BCAT2, BLMH, BLVRA, BLVRB, BOD1L1, BOLA2, BPNT1, BRAT1, BTD, BUB3, C1QBP, CA2, CACYBP, CAD, CALM1, CALM2, CALM3, CALR, CALU, CAND1, CANX, CAP1, CAPRIN1, CAPZB, CARM1, CARS1, CASP14, CAT, CBR1, CBS, CBX3, CCAR1, CCAR2, CCNK, CCT2, CCT3, CCT4, CCT5, CCT6A, CCT7, CCT8, CDC37, CDC5L, CDK1, CDK2, CENPF, CFL1, CFL2, CHAF1B, CHD4, CHORDC1, CHTOP, CIAPIN1, CKAP4, CKAP5, CKB, CKMT1A, CLASP2, CLIC1, CLIC4, CLPP, CLTC, CMBL, CNDP2, CNPY2, COPB1, COPB2, COPG1, COPS2, COPS3, COPS4, COQ3, COQ5, COQ7, COQ8A, COQ9, CORO1B, CORO1C, COX17, CPOX, CPSF3, CPSF6, CPT2, CRAT, CRKL, CRMP1, CRYZ, CS, CSDE1, CSE1L, CSK, CSNK2A1, CSNK2A3, CSTA, CSTB, CSTF2, CSTF3, CTBP1, CTBP2, CTH, CTNNA1, CTNNB1, CTNNBL1, CTNND1, CTPS1, CTSB, CTSC, CTSD, CTTN, CTU1, CUL1, CUL4B, CUTA, CWF19L1, CYB5B, CYCS, CYFIP1, CYRIB, DARS1, DARS2, DAZAP1, DBN1, DCD, DCTN1, DCTN2, DCTPP1, DCXR, DDB1, DDT, DDTL, DDX1, DDX17, DDX19A, DDX19B, DDX21, DDX39B, DDX3X, DDX3Y, DDX5, DDX6, DECR1, DENR, DFFA, DHX15, DHX36, DHX9, DIABLO, DIS3, DLAT, DLD, DLST, DNAJC7, DNAJC8, DNMT1, DNPH1, DPP3, DPYSL2, DPYSL3, DRG1, DSC1, DSG1, DSP, DTD1, DUT, DYNC1H1, DYNC1I2, DYNC1LI1, ECH1, ECHS1, ECI1, ECI2, ECPAS, EDC3, EDC4, EEF1A1, EEF1B2, EEF1D, EEF1E1, EEF1G, EEF2, EFTUD2, EIF2S1, EIF2S2, EIF2S3, EIF3A, EIF3B, EIF3C, EIF3CL, EIF3D, EIF3E, EIF3G, EIF3H, EIF3I, EIF3J, EIF3K, EIF3L, EIF4A1, EIF4A3, EIF4B, EIF4E, EIF4G1, EIF5, EIF5A, EIF5B, ELAC2, ELAVL1, EML4, ENAH, ENO1, ENO2, EPRS1, EPS15L1, ERO1A, ERP29, ERP44, ESD, ETFA, ETFB, ETHE1, EWSR1, EZR, FABP5, FADS1, FADS2, FAM50A, FASN, FASTKD4, FBXO22, FDPS, FEN1, FH, FKBP3, FKBP4, FKBP8, FLG, FLG2, FLNA, FLNB, FLNC, FSCN1, FUBP1, FUBP3, FUS, G3BP1, G6PD, GAA, GANAB, GAPDH, GART, GATD3, GCN1, GCSH, GDI1, GDI2, GFM1, GFPT1, GGCT, GGH, GINS3, GLB1, GLDC, GLO1, GLOD4, GLRX3, GLRX5, GLS, GLUD1, GMPPA, GMPS, GNB1, GNB2, GNB4, GNPNAT1, GOLGA2, GOT1, GOT2, GPI, GPS1, GRHPR, GRPEL1, GSPT1, GSR, GSS, GSTK1, GSTM2, GSTM3, GSTO1, GSTP1, GTF2I, GTPBP1, GYG1, H1-0, H1-10, H1-2, H1-3, H1-4, H2AC1, H2AC11, H2AC12, H2AC14, H2AC18, H2AC20, H2AC7, H2AJ, H2AX, H2AZ1, H2AZ2, H2BC11, H2BC12, H2BC12L, H2BC13, H2BC14, H2BC15, H2BC17, H2BC18, H2BC21, H2BC3, H2BC5, H2BC9, H4C1, HACD3, HADH, HADHA, HADHB, HAGH, HAL, HARS1, HAT1, HBA1, HCCS, HCFC1, HDAC1, HDAC2, HDDC2, HDGF, HDHD5, HDLBP, HEXIM1, HIBADH, HIBCH, HIF1AN, HINT2, HK1, HK2, HMGB1, HMGB2, HMGB3, HMGCL, HMGN5, HMOX2, HNRNPA0, HNRNPA1, HNRNPA2B1, HNRNPA3, HNRNPAB, HNRNPC, HNRNPD, HNRNPDL, HNRNPF, HNRNPH1, HNRNPH2, HNRNPH3, HNRNPK, HNRNPL, HNRNPM, HNRNPR, HNRNPU, HNRNPUL1, HNRNPUL2, HPRT1, HRNR, HSD17B10, HSD17B4, HSDL2, HSP90AA1, HSP90AB1, HSP90B1, HSPA1A, HSPA1B, HSPA1L, HSPA2, HSPA4, HSPA4L, HSPA5, HSPA6, HSPA8, HSPA9, HSPD1, HSPE1, HSPH1, HTATSF1, HUWE1, HYOU1, IARS1, IARS2, IBA57, IDE, IDH1, IDH2, IDH3A, IDH3B, IDH3G, IGF2BP1, ILF2, ILF3, IMPDH2, IPO4, IPO5, IPO7, IPO9, IQGAP1, IRS4, ISOC2, JPT2, JUP, KARS1, KCTD12, KDM1A, KDM1B, KHDRBS1, KHSRP, KIF11, KIF5B, KIFBP, KLC1, KPNA2, KPNB1, KRT1, KRT10, KRT13, KRT14, KRT15, KRT16, KRT17, KRT19, KRT2, KRT3, KRT4, KRT5, KRT6A, KRT6B, KRT6C, KRT71, KRT72, KRT73, KRT74, KRT77, KRT78, KRT79, KRT8, KRT80, KRT9, KTN1, L2HGDH, LACTB2, LAP3, LARS1, LARS2, LBR, LDHA, LDHB, LIMA1, LMNA, LMNB1, LMNB2, LOC102724023, LOC102724594, LONP1, LRPPRC, LRRC40, LRRFIP1, LSM12, LSM2, LTA4H, LUC7L, LUC7L2, LUC7L3, MACROD1, MAGED2, MAGOH, MAGOHB, MAOA, MAOB, MAP1B, MAP4, MARCKS, MARCKSL1, MAT2A, MATR3, MCCC1, MCCC2, MCM2, MCM3, MCM4, MCM5, MCM6, MCM7, MCMBP, MDH1, MDH2, ME2, MECR, MGST3, MIF, MIPEP, MKI67, MMAB, MMUT, MOXD1, MPI, MRI1, MSH2, MSH6, MSN, MTA1, MTA2, MTAP, MTHFD1, MTHFD1L, MTPN, MTREX, MYDGF, MYG1, MYH10, MYH9, MYL12A, MYL12B, MYL6, MYL9, MYO6, NAA15, NACA, NADK2, NAE1, NANS, NAP1L1, NAP1L4, NARS1, NARS2, NASP, NDUFS1, NEK9, NELFCD, NENF, NHLRC2, NIF3L1, NIPSNAP1, NKRF, NLN, NME1, NME2, NMRAL1, NOLC1, NONO, NPC2, NPEPPS, NPM1, NPM3, NQO2, NRDC, NSUN2, NT5DC1, NT5DC2, NUCKS1, NUCLEOLIN, NUDC, NUDT1, NUDT5, NUMA1, NUP107, NUP153, NUP50, NUP88, NUP93, NUTF2, OAT, OGA, OGDH, OGDHL, OGFR, OLA1, OSBP, OTUB1, OXCT1, OXSM, OXSR1, P4HA1, P4HA2, P4HB, PA2G4, PABPC1, PABPC4, PABPN1, PAFAH1B1, PAICS, PAK2, PANK4, PARK7, PARP1, PC, PCBP1, PCBP2, PCCA, PCCB, PCK2, PCMT1, PCNA, PCYOX1, PDCD4, PDCD5, PDCD6IP, PDHA1, PDHB, PDIA3, PDIA4, PDIA6, PDLIM1, PDS5A, PDS5B, PDXK, PEBP1, PELP1, PEPD, PEX19, PFAS, PFDN2, PFKL, PFKM, PFKP, PFN1, PGAM1, PGD, PGK1, PGK2, PGLS, PGM1, PGM2, PGM3, PHGDH, PHYH, PHYHD1, PICALM, PIR, PITPNB, PITRM1, PKM, PLAA, PLD3, PLIN3, PLOD2, PLPBP, PLRG1, PLS3, PMPCA, PMPCB, PNN, PNP, PNPT1, POLDIP2, PPA1, PPA2, PPAT, PPIA, PPIB, PPIF, PPM1G, PPP1CA, PPP1R12A, PPP1R8, PPP2CA, PPP2CB, PPP2R1A, PPP2R2A, PPP3CA, PPP5C, PPP6R3, PPT1, PRDX1, PRDX2, PRDX3, PRDX4, PRDX5, PRDX6, PREP, PRKCSH, PRKDC, PRMT1, PRMT5, PRPF19, PRPF8, PRPS1, PRPS1L1, PRSS1, PRSS3, PSAT1, PSMA1, PSMA3, PSMA4, PSMA5, PSMA6, PSMA7, PSMB1, PSMB2, PSMB3, PSMB5, PSMB6, PSMB7, PSMC1, PSMC2, PSMC3, PSMC5, PSMC6, PSMD1, PSMD10, PSMD11, PSMD12, PSMD13, PSMD2, PSMD3, PSMD4, PSMD6, PSMD7, PSMD8, PSMD9, PSME1, PSME2, PSME3, PTBP1, PTGES2, PTGES3, PTGR3, PTMA, PTPN1, PTPN11, PUF60, PYCR1, PYCR2, PYGL, RAB14, RAB3GAP2, RAB5C, RAB7A, RACK1, RAD21, RAD23B, RAN, RANBP1, RANBP2, RANGAP1, RARS1, RBBP4, RBBP5, RBBP7, RBM14, RBM25, RBM26, RBM39, RBM8A, RCC1, RCC2, RCN1, RCN2, RDX, RECQL, REEP5, RFC3, RHOA, RIF1, RNF214, RNH1, RNPEP, RO60, RPA1, RPA3, RPL13, RPL15, RPL17, RPL18, RPL18A, RPL19, RPL21, RPL22, RPL23, RPL23A, RPL24, RPL26, RPL27, RPL28, RPL29, RPL31, RPL32, RPL34, RPL35, RPL36, RPL36A, RPL36AL, RPL37A, RPL4, RPL5, RPL6, RPL7A, RPLP0, RPLP1, RPLP2, RPRD1A, RPRD1B, RPS11, RPS13, RPS14, RPS17, RPS18, RPS2, RPS23, RPS24, RPS25, RPS26, RPS27, RPS27A, RPS27L, RPS3, RPS3A, RPS4X, RPS6, RPS8, RPS9, RPSA, RRBP1, RRM1, RRM2, RRM2B, RTCA, RTCB, RUVBL1, RUVBL2, SAE1, SAFB, SAMHD1, SAR1A, SAR1B, SARNP, SBSN, SCD, SCP2, SCPEP1, SCRN1, SCRN2, SCRN3, SDHA, SEC23A, SEC31A, SERBP1, SERPINB6, SERPINH1, SET, SF1, SF3A1, SF3A3, SF3B1, SF3B2, SF3B3, SFPQ, SGTA, SH3GL1, SHMT1, SHMT2, SKP1, SLC16A1, SLC25A20, SLC25A3, SLC25A5, SLC3A2, SLC7A1, SLIRP, SLK, SMARCC1, SMARCE1, SMC1A, SMC2, SMC3, SMC4, SND1, SNRNP200, SNRNP70, SNRPA1, SNRPB2, SNRPC, SNRPD1, SNRPD2, SNRPD3, SNRPE, SNRPF, SNRPG, SNX2, SNX5, SNX6, SOD2, SORD, SPAG9, SPTAN1, SPTBN1, SPTBN2, SRM, SRP72, SRRM2, SRRT, SRSF1, SRSF11, SRSF3, SSB, SSBP1, ST13, STAG2, STIP1, STMN1, STRAP, STUB1, SUCLA2, SUCLG1, SUCLG2, SUGT1, SUMO2, SUMO3, SUPT16H, SYMPK, SYNCRIP, TAGLN2, TALDO1, TARDBP, TARS1, TARS2, TBC1D4, TBCA, TBCB, TBCE, TCEAL4, TCERG1, TCOF1, TCP1, TES, TFG, TGM3, THOC2, THOC3, THOP1, TIA1, TIAL1, TIMM13, TIMM44, TIPRL, TKT, TLN1, TMEM263, TMLHE, TMPO, TNPO1, TP53BP1, TPD52L2, TPI1, TPM3, TPP1, TPR, TRAP1, TRIM25, TRIM28, TRIP13, TRMT10C, TSFM, TSLIG3B, TTC1, TTC38, TTLL12, TUBA1A, TUBA1B, TUBA1C, TUBB, TUBB2A, TUBB2B, TUBB3, TUBB4A, TUBB4B, TUBB6, TUFM, TXLNG, TXN, TXNDC12, TXNDC5, TXNRD1, TXNRD2, TYMS, U2AF1, U2AF2, UBA1, UBA2, UBA52, UBAP2L, UBB, UBC, UBE2I, UBE2L3, UBE2M, UBE2O, UBE2V1, UBE2V2, UBQLN2, UCHL1, UCHL3, USO1, USP5, USP7, VARS1, VAT1, VCL, VCP, VDAC2, VDAC3, VIM, VPS26A, VPS35, WARS1, WDHD1, WDR1, WDR5, WDR77, WDR82, WTAP, XPNPEP1, XPNPEP3, XPO1, XPO5, XPOT, XRCC5, XRCC6, XRN2, YARS1, YBX1, YLPM1, YTHDF2, YWHAB, YWHAE, YWHAG, YWHAH, YWHAQ, YWHAZ, ZC3H11A, ZC3HAV1, ZC3HAV1L, ZNF207, ZNF503, ZYX

Column: oc1c00616_si_002.xlsx-competition_soluble_HEK293T-Unnamed_2
Caption: oc1c00616_si_002.xlsx
Genes (1295): AAMDC, AARS1, AARS2, AARSD1, AASDHPPT, ABCE1, ABCF1, ABHD10, ABRAXAS2, ACAA1, ACAA2, ACACA, ACACB, ACADM, ACADS, ACADSB, ACAT1, ACAT2, ACBD3, ACIN1, ACLY, ACO1, ACO2, ACOT1, ACOT2, ACOT7, ACOT9, ACP1, ACP6, ACSF2, ACTA1, ACTB, ACTC1, ACTG1, ACTL6A, ACTN1, ACTN4, ACTR1A, ACTR2, ACTR3, ACY1, ADAR, ADD1, ADD3, ADH5, ADI1, ADK, ADO, ADRM1, ADSL, ADSS2, AFDN, AHCY, AHNAK, AHSA1, AIFM1, AIMP1, AIMP2, AIP, AK2, AK4, AKAP1, AKAP12, AKR1A1, AKR1B1, AKR7A2, ALDH18A1, ALDH1A2, ALDH1A3, ALDH1B1, ALDH1L2, ALDH2, ALDH3A2, ALDH5A1, ALDH6A1, ALDH7A1, ALDH9A1, ALDOA, ALDOC, AMOT, AMPD2, ANP32A, ANP32B, ANP32E, ANXA5, ANXA6, AP1B1, AP1G1, AP3D1, APEH, APEX1, API5, APIP, ARCN1, ARF1, ARF3, ARF4, ARF5, ARHGDIA, ARID1A, ARPC1A, ARPC1B, ARPC2, ARPC3, ARPC4, ASNS, ATIC, ATP1A1, ATP2A2, ATP5F1A, ATP5F1B, ATP5IF1, ATP5PB, ATP6V1A, ATP6V1B2, ATP6V1H, ATPAF1, ATXN10, ATXN2L, BABAM1, BANF1, BAX, BCAT1, BCAT2, BCCIP, BCKDHA, BID, BLMH, BLVRA, BLVRB, BNIPL, BOD1L1, BOLA2, BPNT1, BRAP, BTD, BUB3, BZW1, C1QBP, CA2, CACYBP, CAD, CALM1, CALM2, CALM3, CALR, CALU, CAMK1, CAND1, CANX, CAP1, CAPN2, CAPZA1, CAPZB, CARM1, CARS1, CAT, CBR1, CBS, CBX3, CCAR1, CCAR2, CCNK, CCT2, CCT3, CCT4, CCT5, CCT6A, CCT7, CCT8, CDC37, CDC5L, CDK1, CDK2, CDK5, CDK9, CDKN2A, CEP170, CFL1, CHD4, CHORDC1, CHTOP, CHUK, CIAPIN1, CIZ1, CKAP4, CKAP5, CKB, CKMT1A, CLASP2, CLIC1, CLIC4, CLNS1A, CLPP, CLTC, CMBL, CNDP2, CNOT12, CNPY2, COG3, COLGALT1, COPA, COPB1, COPB2, COPG1, COPS2, COPS3, COPS4, COPS5, COPS6, COQ3, COQ7, COQ8A, CORO1B, CORO1C, COX17, CPNE1, CPOX, CPSF3, CPT2, CRAT, CREG1, CRKL, CRYZ, CS, CSDE1, CSE1L, CSK, CSNK2A1, CSTB, CSTF2, CSTF3, CTBP1, CTH, CTNNA1, CTNNB1, CTNNBL1, CTPS1, CTSC, CTSD, CTTN, CUL1, CUL2, CUL3, CUL4A, CUL4B, CUTA, CWF19L1, CYB5B, CYCS, CYFIP1, CYRIB, DAP3, DARS1, DARS2, DAZAP1, DBN1, DBNL, DCD, DCTN1, DCTN2, DCTPP1, DCXR, DDB1, DDT, DDTL, DDX1, DDX17, DDX19A, DDX19B, DDX21, DDX39A, DDX39B, DDX3X, DDX3Y, DDX5, DDX54, DDX6, DECR1, DENR, DFFA, DHFR, DHTKD1, DHX15, DHX16, DHX9, DIS3, DLAT, DLD, DLST, DNAJA1, DNAJC2, DNAJC7, DNAJC8, DNM1L, DNM2, DNMT1, DNPH1, DPP3, DPYSL2, DPYSL5, DRG1, DSTN, DTD1, DTNBP1, DUT, DYNC1H1, DYNC1I2, DYNC1LI1, DYNC1LI2, DYNLL1, DYNLL2, ECH1, ECHS1, ECI1, ECI2, ECPAS, EDC4, EEA1, EEF1A1, EEF1A2, EEF1B2, EEF1D, EEF1G, EEF2, EFTUD2, EGLN1, EIF2S1, EIF2S2, EIF2S3, EIF2S3B, EIF3A, EIF3B, EIF3C, EIF3CL, EIF3D, EIF3E, EIF3G, EIF3H, EIF3I, EIF3J, EIF3L, EIF4A1, EIF4A3, EIF4B, EIF4E, EIF4G1, EIF4G2, EIF4H, EIF5, EIF5A, EIF6, ELAC2, ELAVL1, ELOC, EML4, ENAH, ENO1, EPB41, EPB41L2, EPRS1, ERO1A, ERP29, ERP44, ESD, ETFA, ETFB, ETHE1, EWSR1, EXOC4, EZR, FABP5, FADS2, FAM50A, FANCD2, FASN, FBXO22, FDPS, FECH, FEN1, FH, FHL1, FKBP1A, FKBP3, FKBP4, FKBP5, FLNA, FLNB, FLNC, FNBP4, FNTA, FSCN1, FTO, FUBP1, FUBP3, FUS, G6PD, GAA, GABPA, GALK1, GANAB, GAPDH, GART, GATAD2A, GATAD2B, GATD3, GBF1, GCN1, GCSH, GDI1, GDI2, GFM1, GFM2, GFPT1, GGCT, GGH, GIGYF2, GINS3, GINS4, GLB1, GLO1, GLOD4, GLRX3, GLRX5, GLS, GLUD1, GMPS, GNAI2, GNB1, GNPDA1, GNPNAT1, GOLGB1, GOT1, GOT2, GPI, GPS1, GRB2, GRHPR, GRPEL1, GSPT1, GSPT2, GSR, GSTK1, GSTM2, GSTM3, GSTO1, GSTP1, GTF2I, GTPBP1, GYG1, H1-10, H1-2, H1-3, H1-4, H2AC1, H2AC11, H2AC12, H2AC14, H2AC18, H2AC20, H2AC7, H2AJ, H2AX, H2AZ1, H2AZ2, H2BC11, H2BC12, H2BC12L, H2BC13, H2BC14, H2BC15, H2BC17, H2BC18, H2BC21, H2BC3, H2BC5, H2BC9, H3-3A, H3-4, H3-5, H3C1, H3C15, H4C1, HACD3, HADH, HADHA, HADHB, HAGH, HARS1, HAT1, HBS1L, HCCS, HCFC1, HCK, HDAC1, HDAC2, HDDC2, HDGF, HDHD5, HDLBP, HEXIM1, HIBADH, HIBCH, HIF1AN, HINT1, HINT2, HK1, HMGB1, HMGB2, HMGB3, HMGCL, HMGCS1, HMGN5, HMOX2, HNRNPA0, HNRNPA1, HNRNPA2B1, HNRNPA3, HNRNPAB, HNRNPC, HNRNPD, HNRNPDL, HNRNPF, HNRNPH1, HNRNPH3, HNRNPK, HNRNPL, HNRNPM, HNRNPR, HNRNPU, HNRNPUL1, HPRT1, HRNR, HSD17B10, HSD17B4, HSDL2, HSP90AA1, HSP90AB1, HSP90B1, HSPA1A, HSPA1B, HSPA1L, HSPA4, HSPA4L, HSPA5, HSPA6, HSPA8, HSPA9, HSPD1, HSPE1, HSPH1, HTATSF1, HUWE1, HYOU1, IARS1, IARS2, IBA57, IDE, IDH1, IDH2, IDH3A, IDH3B, IDH3G, IDI1, IGF2BP1, ILF2, ILF3, ILKAP, IMPDH2, IPO4, IPO5, IPO7, IPO8, IPO9, IQGAP1, IRAK1, IRS4, ISCA2, ISOC2, ITPA, JPT2, KARS1, KCTD12, KDM1A, KDM1B, KDM3B, KHDRBS1, KHSRP, KIF11, KIF4A, KIF5B, KIFBP, KIFC1, KLC1, KPNA2, KPNA3, KPNB1, KRT1, KRT10, KRT14, KRT16, KRT2, KRT5, KRT6A, KRT6B, KRT6C, KRT79, KRT8, KRT9, KTN1, L2HGDH, LACTB2, LAP3, LARP7, LARS1, LARS2, LBR, LDHA, LDHB, LETM1, LIMD1, LMNA, LMNB1, LMNB2, LOC102724023, LOC102724594, LONP1, LPL, LRPPRC, LRRC40, LRRC47, LRRFIP1, LSM12, LSM2, LSM3, LTA4H, LUC7L, LUC7L2, MACROD1, MAGED2, MAGOH, MAGOHB, MAOA, MAP1B, MAP2K2, MAP4, MAPK1, MAPRE1, MAPRE2, MARCKS, MARCKSL1, MAT2A, MAT2B, MATR3, MAVS, MCCC1, MCCC2, MCEE, MCM2, MCM3, MCM4, MCM5, MCM6, MCM7, MCMBP, MDH1, MDH2, ME2, MECR, METAP2, MGST3, MIF, MIPEP, MKI67, MMAB, MMS19, MMUT, MOXD1, MPI, MRI1, MRPL12, MRPS16, MRPS2, MRPS27, MRPS7, MRPS9, MSH2, MSH6, MSN, MTA1, MTA2, MTAP, MTHFD1, MTHFD1L, MTIF2, MTPN, MTREX, MYG1, MYH10, MYH9, MYL12A, MYL12B, MYL6, MYL9, MYO6, NAA15, NAA50, NACA, NADK2, NAE1, NAMPT, NANS, NAP1L1, NAP1L4, NARS1, NASP, NAXE, NCAPD2, NCAPH, NCBP1, NEFM, NEK9, NELFCD, NENF, NFU1, NHLRC2, NIF3L1, NIPSNAP1, NLN, NME1, NME2, NMT1, NONO, NPEPPS, NPM1, NPM3, NQO2, NRDC, NSUN2, NT5DC1, NT5DC2, NUCKS1, NUCLEOLIN, NUDC, NUDT1, NUMA1, NUP153, NUP50, NUP88, NUP93, NUTF2, OAT, OGDH, OGFR, OLA1, ORC3, OSBP, OSGEP, OTUB1, OXCT1, OXSR1, P3H1, P4HA1, P4HA2, P4HB, PA2G4, PABPC1, PABPC4, PABPN1, PACSIN2, PAFAH1B1, PAFAH1B2, PAICS, PAK2, PAPOLA, PARK7, PARP1, PC, PCBP1, PCBP2, PCCA, PCCB, PCK2, PCMT1, PCNA, PCNP, PDCD4, PDCD5, PDCD6IP, PDE12, PDHA1, PDHB, PDIA3, PDIA4, PDIA6, PDLIM1, PDPR, PDS5A, PDXK, PEBP1, PELP1, PEPD, PEX19, PFAS, PFDN2, PFKL, PFKM, PFKP, PFN1, PGAM1, PGD, PGK1, PGM1, PGM3, PGP, PHGDH, PHPT1, PHYH, PHYHD1, PICALM, PIR, PITPNB, PITRM1, PKM, PKN2, PLAA, PLD3, PLIN3, PLOD2, PLPBP, PLS3, PMM2, PMPCA, PMPCB, PNP, PNPLA8, PNPT1, POLA1, POLD2, POLR2A, POLR2H, PPA1, PPA2, PPAT, PPIA, PPIB, PPIF, PPIL1, PPM1A, PPM1B, PPM1G, PPME1, PPP1CA, PPP1R12A, PPP1R14B, PPP2CA, PPP2CB, PPP2R1A, PPP2R2A, PPP3CA, PPP5C, PPP6R3, PPT1, PRCP, PRDX1, PRDX2, PRDX3, PRDX4, PRDX5, PRDX6, PREP, PRKAR2A, PRKCSH, PRKDC, PRMT1, PRMT5, PRPF19, PRPF6, PRPF8, PRPS1, PRPS2, PRPSAP2, PRRC2C, PRSS1, PRSS3, PSAT1, PSMA1, PSMA2, PSMA3, PSMA4, PSMA5, PSMA6, PSMA7, PSMB1, PSMB2, PSMB3, PSMB4, PSMB5, PSMB7, PSMC1, PSMC2, PSMC3, PSMC5, PSMC6, PSMD1, PSMD10, PSMD11, PSMD12, PSMD13, PSMD14, PSMD2, PSMD3, PSMD4, PSMD6, PSMD7, PSMD8, PSMD9, PSME1, PSME2, PSME3, PSMG1, PSMG3, PSPC1, PTBP1, PTER, PTGES2, PTGES3, PTMA, PTPN11, PUF60, PYCR1, PYCR2, PYGL, RAB1A, RAB7A, RAC1, RAC2, RAC3, RACK1, RAD21, RAD23B, RAN, RANBP1, RANBP2, RANBP3, RANGAP1, RARS1, RBBP4, RBBP5, RBBP7, RBM25, RBM26, RBM8A, RBMXL2, RCC1, RCC2, RCN1, RCN2, RDX, RECQL, REEP5, REPIN1, RFC2, RFC3, RHOA, RIF1, RIMOC1, RIOX2, RNASEH2B, RNF214, RNH1, RNPEP, RO60, RPA1, RPA2, RPA3, RPL10, RPL10A, RPL10L, RPL13, RPL14, RPL15, RPL17, RPL18, RPL18A, RPL19, RPL21, RPL23A, RPL24, RPL26, RPL27, RPL28, RPL29, RPL31, RPL32, RPL34, RPL36, RPL36A, RPL36AL, RPL4, RPL5, RPL6, RPL7A, RPLP0, RPLP1, RPLP2, RPRD1A, RPRD1B, RPS12, RPS13, RPS14, RPS16, RPS17, RPS18, RPS2, RPS23, RPS24, RPS25, RPS26, RPS27, RPS27A, RPS3, RPS3A, RPS4X, RPS5, RPS6, RPS8, RPS9, RPSA, RRBP1, RRM1, RRM2, RRM2B, RTCB, RTN4, RUVBL1, RUVBL2, SAAL1, SAE1, SAFB, SAMHD1, SARNP, SARS2, SART3, SBDS, SCD, SCP2, SCPEP1, SCRN1, SCRN2, SCRN3, SDHA, SEC13, SEC23A, SEC23IP, SEC31A, SERBP1, SERPINB6, SERPINH1, SESN2, SET, SF1, SF3A1, SF3A3, SF3B1, SF3B2, SF3B3, SF3B4, SFPQ, SFXN1, SGTA, SH3GL1, SH3GL2, SHMT1, SHMT2, SHTN1, SKP1, SLC16A1, SLC25A3, SLC3A2, SLC9A7, SLIRP, SLK, SMARCA5, SMARCC1, SMARCC2, SMARCE1, SMC1A, SMC2, SMC3, SMC4, SND1, SNRNP200, SNRNP70, SNRPA1, SNRPB2, SNRPC, SNRPD1, SNRPD2, SNRPD3, SNRPE, SNRPF, SNRPG, SNX2, SNX5, SNX6, SOD2, SORD, SPAG9, SPART, SPTAN1, SPTBN1, SQSTM1, SRM, SRP19, SRP54, SRP72, SRRT, SRSF2, SRSF3, SRSF7, SSB, SSBP1, ST13, STAG2, STAT3, STIP1, STK26, STMN1, STRAP, STUB1, SUCLA2, SUCLG1, SUCLG2, SUGT1, SUMO2, SUMO3, SUPT5H, SUPV3L1, SYMPK, SYNCRIP, TACO1, TAGLN2, TALDO1, TARDBP, TARS1, TARS2, TBC1D4, TBCA, TBCB, TCEA1, TCERG1, TCOF1, TCP1, TES, TFG, THNSL1, THOP1, TIA1, TIMCC, TIMM13, TIMM44, TIPRL, TKT, TLN1, TLN2, TMEM263, TMLHE, TMPO, TNPO1, TOMM34, TP53, TP53BP1, TPD52L2, TPI1, TPM3, TPM4, TPP1, TPP2, TPR, TPT1, TRAP1, TRIM25, TRIM28, TRIP13, TRMT1, TRMT10C, TSFM, TSLIG3B, TSN, TSR1, TTC38, TTC4, TTLL12, TUBA1A, TUBA1B, TUBA1C, TUBA8, TUBB, TUBB2A, TUBB2B, TUBB3, TUBB4A, TUBB4B, TUBB6, TUFM, TXLNA, TXLNG, TXN, TXNDC12, TXNDC17, TXNDC5, TXNL1, TXNRD1, TXNRD2, U2AF1, UBA1, UBA2, UBA3, UBA52, UBA6, UBAP2L, UBB, UBC, UBE2I, UBE2K, UBE2L3, UBE2M, UBE2N, UBE2NL, UBE2O, UBE2V1, UBE2V2, UBE2Z, UBQLN2, UBXN1, UCHL1, UCHL3, UCHL5, UPF1, UQCRC2, USO1, USP47, USP5, USP7, USP9X, UTRN, VARS1, VAT1, VBP1, VCL, VCP, VDAC2, VDAC3, VIM, VPS26A, VPS35, WARS1, WDHD1, WDR1, WDR5, WDR77, WDR82, WNK1, WTAP, XPNPEP1, XPNPEP3, XPO1, XPO5, XPO7, XPOT, XRCC5, XRCC6, XRN2, YARS1, YARS2, YBX1, YLPM1, YTHDF2, YWHAB, YWHAE, YWHAG, YWHAH, YWHAQ, YWHAZ, ZC3H11A, ZC3HAV1, ZC3HAV1L, ZC3HC1, ZMPSTE24, ZNF207, ZNF503, ZNF703, ZW10, ZYX

Column: oc1c00616_si_002.xlsx-enrichment_membrane_HEK293T-Unnamed_2
Caption: oc1c00616_si_002.xlsx
Genes (826): AAAS, AASDHPPT, ABCB7, ABCF1, ACACA, ACIN1, ACSL3, ACTA1, ACTB, ACTC1, ACTG1, ACTN4, ADAR, AFF4, AFG3L2, AGK, AGPS, AGTRAP, AIFM1, AK2, AKAP17A, ALDH1B1, ALDH2, ALDH3A2, ALDOA, ALYREF, ANP32A, ANP32B, ANXA11, ANXA2, ANXA5, ANXA6, ANXA7, AP3B1, AP3D1, APEX1, API5, ARF1, ARF3, ARF5, ARGLU1, ARL6IP4, ATAD3A, ATAD3B, ATP1A1, ATP1B3, ATP2A2, ATP2B1, ATP2B4, ATP5F1A, ATP5F1B, ATP5F1C, ATP5ME, ATP5MF, ATP5MK, ATP5PB, ATP5PF, ATP5PO, ATRX, BANF1, BAX, BAZ1B, BCAP31, BCLAF1, BMS1, BOP1, BRD2, BRD3, BRD4, BRI3BP, BRIX1, BRMS1L, BUD13, BUD31, BYSL, C11orf98, C1QBP, C1orf35, CACTIN, CANX, CBX1, CBX2, CBX3, CBX5, CCDC71, CCDC86, CCT3, CCT5, CCT6A, CCT8, CDC40, CDC5L, CDH2, CDK11A, CDK11B, CDK12, CEBPZ, CERS2, CHCHD3, CHD1, CHD2, CHD4, CHERP, CHLSN, CHTOP, CISD2, CKAP4, CKB, CLASRP, CLTC, COIL, COPA, COPB2, COX4I1, COX5A, COX6C, COXFA4, CPNE1, CPNE3, CPSF6, CRNKL1, CSE1L, CSTF3, CTNNBL1, CTNND1, CTR9, CUL4B, CWC22, CYB5B, CYB5R3, CYC1, CYCS, CYP51A1, DAD1, DAZAP1, DCD, DCTN1, DDOST, DDX1, DDX17, DDX18, DDX19A, DDX19B, DDX21, DDX23, DDX27, DDX39A, DDX39B, DDX3X, DDX41, DDX46, DDX5, DDX50, DDX52, DDX54, DEGS1, DEK, DHRS7, DHX15, DHX30, DHX9, DKC1, DLD, DNAJA2, DNAJC9, DNTTIP2, DRAP1, DSG1, DSP, DYNC1H1, EBNA1BP2, EBP, EEF1A1, EEF1G, EEF2, EFTUD2, EIF2S1, EIF2S2, EIF3A, EIF3C, EIF3D, EIF3E, EIF3H, EIF3L, EIF4A1, EIF4A3, EIF4G1, EIF5B, EIF6, ELAVL1, EMD, ENO1, EPB41L2, EPHX1, EPRS1, EXOSC9, FADS1, FADS2, FAM133B, FASN, FBL, FEN1, FIP1L1, FKBP4, FLG2, FLNA, FLOT1, FTSJ3, FUBP3, FUS, G3BP1, GAPDH, GHITM, GLO1, GLYR1, GNAI2, GNAI3, GNB1, GNB2, GNB4, GNL2, GNL3, GPALPP1, GPATCH4, GPATCH8, GSTP1, GTF2F1, GTPBP4, H1-0, H1-10, H1-2, H1-3, H2AC11, H2AC12, H2AC14, H2AC18, H2AC20, H2AC7, H2AJ, H2AZ1, H2AZ2, H2BC11, H2BC12, H2BC14, H2BC17, H2BC18, H2BC21, H2BC3, H2BC9, H3-3A, H3C1, H3C15, H4C1, HACD3, HADHA, HADHB, HCCS, HDAC1, HDAC2, HDGF, HDGFL2, HDGFL3, HEATR1, HIRIP3, HK1, HLA-C, HMGA1, HMGA2, HMGB1, HMGB2, HMGB3, HMGN1, HMGN2, HMGN3, HMOX2, HNRNPA0, HNRNPA1, HNRNPA2B1, HNRNPA3, HNRNPAB, HNRNPC, HNRNPD, HNRNPDL, HNRNPF, HNRNPH1, HNRNPH2, HNRNPH3, HNRNPK, HNRNPL, HNRNPM, HNRNPR, HNRNPU, HNRNPUL1, HNRNPUL2, HP1BP3, HRNR, HSD17B10, HSD17B12, HSD17B4, HSDL1, HSP90AA1, HSP90AB1, HSPA1B, HSPA1L, HSPA5, HSPA6, HSPA8, HSPA9, HSPD1, IARS1, IGF2BP1, IGF2BP3, ILF2, ILF3, IMMT, IMPDH2, IPO5, IRS4, JAGN1, JMJD6, JUP, KAT7, KDM1A, KHDRBS1, KHSRP, KNOP1, KPNA2, KPNB1, KRI1, KRT1, KRT10, KRT13, KRT14, KRT16, KRT2, KRT24, KRT5, KRT6A, KRT6B, KRT6C, KRT73, KRT74, KRT78, KRT79, KRT9, LARP1, LARP7, LAS1L, LBR, LDHB, LETM1, LLPH, LMNA, LMNB1, LMNB2, LOC102724594, LPL, LRPPRC, LRRC59, LUC7L, LUC7L2, LUC7L3, LYAR, MACROH2A1, MACROH2A2, MAK16, MAOA, MAOB, MARCKS, MARCKSL1, MATR3, MAX, MCCC1, MFAP1, MGST3, MKI67, MLEC, MOGS, MOXD1, MPC2, MRPL20, MRPL34, MRPL47, MRPL51, MRPL57, MRPS14, MRPS15, MRPS17, MRPS21, MRPS34, MRPS7, MRTO4, MSMO1, MT-ATP6, MT-CO2, MTCH1, MTCH2, MYBBP1A, MYH10, MYH9, NACA, NANS, NAP1L1, NAP1L4, NAPA, NAT10, NCBP1, NCBP3, NDUFA9, NDUFB3, NDUFB5, NDUFS2, NEFH, NGDN, NHP2, NIFK, NKAP, NKAPD1, NKTR, NME3, NNT, NOC2L, NOC3L, NOC4L, NOL10, NOL7, NOLC1, NONO, NOP14, NOP2, NOP56, NOP58, NPM1, NPM3, NSA2, NUCKS1, NUCLEOLIN, NUMA1, NUP107, NUP133, NUP155, NUP205, NUP35, NUP93, NUP98, OAT, P4HB, PA2G4, PABPC1, PABPC4, PAF1, PAM16, PARP1, PC, PCBP1, PCBP2, PCCA, PCNA, PDAP1, PDCD11, PDCD6IP, PDHB, PDIA6, PDS5B, PES1, PEX14, PGAM1, PGAM4, PGAM5, PGK1, PGRMC1, PGRMC2, PHB1, PHB2, PHF14, PHF6, PHGDH, PKM, PNISR, PNN, PNO1, POLR1F, POLR2H, PPAN, PPIA, PPIB, PPIG, PPIL4, PPP1CA, PPP1CB, PPP1CC, PPP2R1A, PRDX1, PRKDC, PRP4K, PRPF19, PRPF38A, PRPF38B, PRPF40A, PRPF6, PRPF8, PRSS1, PSIP1, PTBP1, PTCD3, PTGES2, PUF60, PWP2, PYCR2, RAB10, RAB11A, RAB11B, RAB1A, RAB2A, RAB7A, RACK1, RALA, RALY, RAN, RANBP2, RBBP6, RBM14, RBM19, RBM25, RBM26, RBM28, RBM34, RBM39, RBMX, RBMX2, RCC1, RCC2, REEP5, RER1, RFC3, RIF1, RNPS1, RP9, RPF2, RPL10, RPL10A, RPL11, RPL12, RPL13, RPL13A, RPL14, RPL15, RPL17, RPL18, RPL18A, RPL19, RPL21, RPL22, RPL22L1, RPL23, RPL23A, RPL24, RPL26, RPL26L1, RPL27, RPL27A, RPL28, RPL29, RPL3, RPL30, RPL31, RPL32, RPL34, RPL35, RPL35A, RPL36, RPL36A, RPL36AL, RPL37A, RPL38, RPL39, RPL4, RPL5, RPL6, RPL7, RPL7A, RPL7L1, RPL8, RPL9, RPLP0, RPLP1, RPLP2, RPN1, RPN2, RPRD1A, RPRD1B, RPS10, RPS11, RPS12, RPS13, RPS14, RPS15, RPS15A, RPS16, RPS17, RPS18, RPS19, RPS2, RPS20, RPS23, RPS24, RPS25, RPS26, RPS27, RPS27A, RPS3, RPS3A, RPS4X, RPS6, RPS7, RPS8, RPS9, RPSA, RRP1, RRP12, RRP15, RRP1B, RRP8, RRP9, RRS1, RSBN1L, RSF1, RSL1D1, RSL24D1, RSRC1, RSRC2, RTCB, RTF1, RTN4, RUVBL1, RUVBL2, SACM1L, SAFB, SAFB2, SARNP, SART1, SCAF1, SCAMP3, SCD, SCRN3, SDAD1, SDHB, SEC11A, SEC22B, SEC61A1, SEC62, SEC63, SENP3, SERBP1, SET, SETSIP, SF3A3, SF3B1, SF3B2, SF3B3, SF3B6, SFPQ, SFXN1, SHMT2, SLC16A1, SLC1A5, SLC25A1, SLC25A10, SLC25A11, SLC25A13, SLC25A17, SLC25A19, SLC25A20, SLC25A24, SLC25A3, SLC25A4, SLC25A5, SLC25A6, SLC39A7, SLC3A2, SLC7A1, SLC7A5, SLK, SMARCA4, SMARCA5, SMC3, SND1, SNRNP200, SNRNP27, SNRNP40, SNRNP70, SNRPB2, SNRPD1, SNRPD2, SNRPD3, SNRPE, SNRPF, SNRPG, SNU13, SON, SPEN, SPTLC1, SREK1, SREK1IP1, SRP72, SRPK1, SRPRB, SRRM1, SRRM2, SRRT, SRSF1, SRSF10, SRSF11, SRSF12, SRSF2, SRSF3, SRSF4, SRSF5, SRSF6, SRSF7, SRSF8, SRSF9, SSB, SSR3, SSRP1, STOML2, STT3A, STT3B, SUB1, SUPT16H, SURF4, SURF6, SYNCRIP, TARDBP, TBL2, TBL3, TCOF1, TCP1, TEX264, TFAM, TFRC, THOC2, THRAP3, TIMM50, TIMMDC1, TMA16, TMCO1, TMED10, TMED2, TMEM167A, TMEM214, TMEM33, TMPO, TMX1, TNPO1, TOMM22, TOMM40, TOMM70, TOP1, TOP2A, TOP2B, TOR1AIP1, TP53, TPI1, TRA2A, TRA2B, TRAP1, TRIM28, TSPO, TUBA1B, TUBB, TUBB3, TUBB4B, TUFM, U2AF1, U2AF2, U2SURP, UBTF, UQCR10, UQCRC1, UQCRC2, UQCRH, UQCRQ, USO1, UTP14A, UTP18, UTP20, UTP25, UTP3, VAMP7, VAPA, VAPB, VAT1, VCP, VDAC1, VDAC2, VDAC3, VIM, VKORC1L1, VRK1, WBP11, WDR3, WDR36, WDR43, WDR70, XPC, XPO1, XRCC1, XRCC5, XRCC6, XRN2, YBX1, YBX3, YTHDC1, YWHAB, YWHAZ, ZC3H11A, ZC3H13, ZC3H18, ZC3HAV1, ZCCHC10, ZCCHC17, ZFR, ZMPSTE24, ZNF512, ZRANB2
